Source: Rummagene, which extracts columns of genes from supplementary tables. Genes are given as human symbols even where the study used another organism, and not in the table's order.

Genes (24): IRAK1, PLK1, TRAF3, TLR4, SIRT1, FOXO1, NCOA1, SPRED1, IGFBP3, PTEN, NLRP3, FOXO3, NOS3, TAB2, IRAK2, IRAK4, CREB1, STAT3, TRAF6, HMGB1, MAP3K5, PIK3R2, TNFRSF1B, ICAM1
Column: 41435_2024_Article_283.nxml-Table_1-Molecular_target

Paper: PMC11327111
